Gene lists read by software from the paper's tables and supplementary files (Rummagene). Names were converted to human gene symbols, whatever the organism studied; row order is not kept.

Genes (1419): CNN2, RP2, SLC8A1, CACNA1A, XKRX, TP73, MTR, ATP1A1, DUSP5, SLC15A2, RSPO3, PNPT1, KIAA0040, CDC42, FYTTD1, ANXA8L1, CD248, STYK1, LST1, MDGA1, SULF1, MTUS1, EPB41L4A, TNFRSF14, PARM1, GSDMB, SMARCA1, TXNIP, NR4A3, TRIB1, IL24, GLIPR2, FAT2, ARHGAP26, CAPN1, RHEBL1, SEMA4B, B3GNT7, PODXL, RABGAP1L, FSIP2, TFPI, KRT5, ANXA1, MDFI, MMS19, HNRNPU, GPR180, KRT4, OLR1, VPS35L, SELENBP1, WDFY1, ASPM, ACOT7, LIPG, RASGRP3, SP110, SULT2B1, KIRREL1, OSMR, TRAF1, PNP, MYO1B, SRSF6, ZFP36L1, RNF122, ARHGEF40, SRPX2, PRRX1, ANKRD45, AIM2, CXCL6, IL1RN, NKX3-1, PTGER4, STEAP3, PLD2, TPCN2, TGFA, FYB1, EPB41L1, NCALD, RBMS3, NEDD1, LDHA, CERS4, TNFAIP2, ERRFI1, RPS6KA4, DIP2B, RIN2, PFKM, STK10, TRIM5, DHRS7, RNF149, KRT80, VWA8, DIAPH3, NR4A1, PARP4, NUP205, IL23A, EPS8L1, VSIG10L, TTC39B, IPO8, STK39, PTN, REL, CAP1, UTRN, B4GALT1, ADCY7, TMC6, TOP2B, GADD45B, ARRB1, ETS2, SAA1, HADH, CD276, CXCL11, ANKFY1, MAP2, TRPV4, IL4R, SLC15A4, IL7, ZMYND15, PRPH, MUC21, PDCD1LG2, CAVIN1, MYH14, LAMB2, ELF5, MUC4, UPP1, SLC37A2, HNRNPLL, TOX3, NAV2, BHLHE40, SETX, ZC3H12C, SCLT1, SLC19A1, PLPP2, ANTXR1, GYG2, ADPRS, ETS1, HBEGF, TENT5A, UCP2, RRM1, PTPRU, ZNF292, ELF1, ALDH1A3, OTUD4, ENDOD1, NUPR1, CIT, BCL2L1, TNFRSF10C, RBM11, HPGD, INF2, MS4A15, SRC, TBX3, AGBL2, SLITRK2, RRBP1, RHCG, ANXA2, NUDCD1, SERPINB9, LAMB3, LAMC1, ITGA2, ATF3, NTM, ADGRF3, IKZF2, GTPBP2, GALNT12, ITGAV, ALS2CL, CCNJL, EBPL, MACROH2A1, BBC3, PTPRR, MUC13, MCC, THBS1, MYCBP2, ST6GALNAC1, IMPA1, IFI16, TRAM1, FRMD4B, DDO, BOK, ARL5B, DTX4, DDIT4, GPR87, RBBP9, CLDN23, RIMS2, ACAD9, PRR5L, ECPAS, CAPN2, CD274, BZW2, MINDY1, ATP2C2, EHMT2, NYNRIN, CLDN4, CGN, KRT23, HYAL1, MATN4, ACTR3, ST8SIA4, NMI, PATL1, SHFL, NFATC4, DCBLD2, SYNE2, JAK2, CXCL16, IRS1, MYOF, PLAAT4, LIPH, ANKLE2, CXCL5, ACSL5, PTGS2, CBFA2T3, CH25H, DUSP6, CASP8, SLC25A25, GLIS3, TMEM131, IGF2BP3, CLCA2, DRC11, PLXNA2, OVOL1, SLC12A7, FGF2, SPRED3, RNF20, KCNS3, YLPM1, LATS2, HMGA2, C6orf62, LTF, DUSP1, TRIM21, KIAA1217, CDH1, WNT5A, SLC4A7, VPS13D, TOP1, CDCP1, ARHGDIB, ELOVL7, COL9A3, RBBP8, PRMT2IP, AKAP12, NOTCH3, PLXNB1, PALMD, VTCN1, FER1L6, CMTR1, INPP5D, PHF11, CD47, NKAIN1, TRIM38, IRAK2, SMARCA4, ALDH3A1, LMNB1, RNF213, FILIP1L, DSG2, COL1A2, ACP2, TNFRSF21, XRN1, LRATD2, SLC16A7, GAS1, ANXA11, SYT12, RGS20, ISG15, CGNL1, PCDH1, SPTLC2, OAS3, TGFBR1, VIPR1, POMP, BCAT1, SOCS3, RAPGEFL1, NID1, MET, KRT6A, TENM2, TPM2, IER2, HERC6, MKI67, SCNN1B, DDX60, ATP10B, KLF10, ITGA4, PADI1, IRF2, GCA, ERBB2, DST, TPX2, KAT2B, TRIP11, ELMO2, CHL1, VCAM1, DOCK7, NEBL, FTSJ1, GJA1, ST14, TTK, RBBP6, AKR1A1, ATP1B1, ADAR, ATP10A, VAMP5, NTN1, SDC3, SMS, FSTL3, EPHA2, CARD6, PI4K2B, MTA3, ARL4D, COP1, CRIM1, CHN1, IVD, COBLL1, LPAR1, PANX1, ITPR3, IBTK, IVL, EGR1, IRAK3, ADAMTS15, ALCAM, FLNB, DEPP1, CLDN1, PRSS12, P2RY2, UBA7, TOMM40L, ASAP1, FGFR3, SNX33, IL15RA, ARNT2, LYN, PARP9, DDR1, THBS2, NKX1-2, GCNT4, AOX1, TBL1XR1, RNF19B, VAV3, PPARGC1A, MALL, VSNL1, ARID1B, CYP2S1, SAP130, S1PR5, CCNB1, CDH6, TMEM92, COXFA4L3, CAB39, DUOX1, IL36G, CP, SLAMF7, PYCARD, LRRC8A, MAOA, STARD5, TANC1, CSF1, PGM2, CCNG2, MALT1, CTSS, MAPK13, UNC93B1, TICAM1, GJB2, ZNF467, C17orf67, SPDEF, TCF4, RABGGTA, MYB, TACC2, TLCD3A, CAPRIN2, CSAG1, IKBKE, EIPR1, LTBP2, SEMA3C, KCNK6, IFI35, ANOS1, KRT6B, MYLK, PDZK1IP1, SFN, CD40, PGK1, TRAFD1, TMTC4, NR4A2, EHF, GBP6, ACKR3, SNX6, ARHGEF2, GLRX, PRKCD, DERA, DHRS3, ANGPT1, PRSS22, ABCC1, PIGR, SLFN12, C5, TGFB2, ZNF107, RSAD2, NMD3, EEA1, H2BC12, ACOX2, TMEM229B, PDZD2, ZCCHC2, ADRB2, CAVIN2, IQGAP1, KLF7, MT3, PKP1, DSG3, CCND3, SERPINB6, RGS2, LMO3, CYLD, TGFB1I1, ACSS2, PKIB, TP63, VEZT, PDE4D, MARVELD1, SESTD1, CBLC, IL15, S100A9, IKBIP, IFNGR2, ACTBL2, COL27A1, TOR1B, P2RY6, CD9, SERPINB1, ANLN, MTMR1, N4BP1, CDK1, TEAD2, SERPINB13, CDC20B, TRIM2, SYNPO2, DTX3L, NECTIN2, C21orf91, RNF145, EMP2, SORT1, ZBTB7C, SSH1, IRF7, ARHGAP22, GASK1B, XPR1, CLTRN, NUAK2, DSC2, DIXDC1, SLC4A4, PTCHD4, FRMD6, LSR, GBP5, SLC2A1, SDK2, JADE2, FMO3, ARHGEF19, B3GNT3, EFNA1, CXCL1, PCDH17, IL2RG, STAT1, NDST1, KCNE3, MFSD12, CDH11, ZSCAN31, OXSR1, TLK2, DCLK1, PLEKHA2, ARHGAP27, BMP2, MRPL15, GRB7, PXMP4, HSF2BP, FGD2, ADAM8, GGT6, IFNLR1, ZNF710, CROT, HNF4G, IL1B, GPC6, SACK1A, ATP2B4, SP6, SRGAP1, PRSS23, BTG2, BMPR1B, CX3CL1, PDLIM1, GCH1, B3GALNT1, RGS16, ADAM10, NUB1, ADGRF5, IL22RA1, RBMS1, TBC1D2, SKIC3, SPRY4, RPH3AL, NR3C2, TMEM63B, IFIH1, DLG3, OLFML2A, SEMA3A, IGFL1, SGPP2, DYNLT1, SLC25A30, TRIM14, LTBP1, DAB2IP, PNLIPRP3, SDC1, RND3, FKBP5, ASS1, SREBF1, GSDMD, TSPAN14, UGP2, ATP2A2, CAMK2D, PROM2, FBXO32, SUCLG2, SEMA7A, F2R, DSC3, GUCY1A1, IGSF3, VEGFC, MAFK, GNG11, GPD1L, MOV10, HOMER1, BST2, FNBP1L, ITPRIP, STON2, SCNN1G, MAB21L4, DSP, TCIM, CD34, IL1A, MAP3K8, CSF2, GALNT5, FAM20A, DPP4, VIM, OAF, IL1R1, CELF2, ANXA4, TENT4B, CLDN8, WASHC4, FNDC3A, COL5A2, ALDH1L2, ADSS1, PIK3AP1, SDC4, WNT10A, SLC22A3, VWA2, CFTR, PDE4B, ARHGAP24, HEG1, ERO1A, PSCA, SMO, ZNF629, IFNB1, TANGO6, MCCC1, PLCH2, SLC25A28, SORBS3, SOX2, SORBS2, CD36, TMEM171, PFKP, TAP1, BCL2L14, ARHGAP25, CCL2, ASAP2, SPOCD1, SEMA4A, ZNF618, MME, TM4SF1, BAMBI, KDR, CLIC5, LPXN, CALD1, AGR3, ARRDC3, PLIN2, FHL2, PLAAT2, EYA2, PHACTR4, GPBP1, OAS2, PFKFB3, ODF2L, AK4, PLSCR2, DENND1B, BAK1, FBN1, AKAP7, ACTN1, PGM1, ALDH1A1, SH3RF2, HDGF, ZFP36L2, FERMT1, CYP2J2, GREM1, ANXA6, SLC18B1, TRIM69, CASP10, PCDH7, EMP1, MAP3K5, ASB2, VGLL1, LCP1, HESX1, CCL5, ARID5A, VSTM2L, COL5A1, FASN, CAPG, CDH26, MX2, SERPING1, ARSI, PTHLH, MAN1A1, KIF22, RALB, AFAP1L2, KLF4, IL6, FGFBP1, PPP1R15A, PPP2R2A, PARP12, C1orf116, ARHGEF28, CLEC7A, OPTN, BMPR2, IDO1, TRPC6, MYD88, EIF4E3, STAT2, GYPC, PTK7, SST, BTC, FLRT3, CDH3, MITF, CKAP4, UGGT1, PHLDA1, NOD1, ITGB4, GMPR, ELOVL5, TCN1, CNP, COL12A1, RYBP, SULT1E1, CBX4, ADGRF1, TENT2, ZNHIT6, ZPLD1, RRM2, ADH5, SAMHD1, TOP2A, ITGA9, MLPH, MTHFD1L, KCNN4, NIBAN2, DAPP1, RBPMS, TLE4, PHACTR3, DHCR24, MAML2, CCDC71, BLID, SAMD4A, LCN2, TNFAIP8, ZMYND8, SLC9A8, ZNF185, ANXA3, MPP2, CCDC9B, IQGAP3, MAFB, ID2, KLHDC7A, NECTIN1, TRIM29, NCOA7, SMAD3, FMO2, SMTNL1, NAT10, ZBTB43, MCUB, CPEB2, SORL1, EIF2AK2, CSF3, CCL22, SIDT1, KPNA7, TTC9, ZXDB, SPON2, GALC, MYL12A, EPSTI1, SOCS2, PRR15, ADSS2, LRBA, RTP4, SLC43A2, THEMIS2, PCCA, SLC4A11, TNS3, NDRG2, G0S2, FXYD5, KLK10, STARD13, ENO1, FHL3, ALDOA, PLEKHG3, SH3BP2, NT5E, PTPRH, MSX1, SELENOP, BNC1, SLC11A2, RHOF, PARP10, COL8A1, CTPS2, AURKB, HSD17B2, MST1R, TRPC4AP, FOXN2, ETV7, PMAIP1, REPS1, RFTN1, PLEKHG4, GALNT3, CCND1, AHNAK2, FOS, CCBE1, RCAN1, C1QTNF1, SNAI2, GNB4, FOSL2, ACP5, CCL20, HAL, GPRIN1, CDC42EP5, KLF6, SPATS2L, MSN, EREG, PARP15, PLXNA3, INSR, TRIM32, SH2D5, CCN4, NFASC, CUEDC1, GYS1, HELZ2, BCL3, CYP1A1, MAGI3, CA12, TKT, ZNF827, TMTC1, MARCKS, GPD2, DUSP7, PXDN, CCR3, LY6D, SLC16A3, STC1, GCG, CTNNBL1, KRT39, TDRD7, ZHX2, FBXO6, PSMA4, RHBDF2, ALDH7A1, STOM, FAM13A, ARHGEF17, MISP, VANGL2, SYTL2, INHBA, TNIP3, IRF1, IGSF9, SYT7, PARP3, CCNA1, RASSF2, SOX4, ANKIB1, RBM3, USP15, SCD5, IGFBP5, LRCH2, ADH7, TRIM47, INPP4B, ADORA2B, SMARCAD1, EGR2, LYPD5, CD38, ZNF385B, CSRNP1, MON2, DAPK1, RHOV, SLC16A1, MACC1, ACSS1, RIN3, TNS4, KBTBD8, DDX52, CASP4, OSBPL5, CYP4B1, LRIG1, STRA6, PTGFRN, OSBPL3, MRPL17, TMCC3, PAPPA, RIPK2, TMEM219, AGTRAP, TJP2, ABCA12, CLIC6, AHNAK, MSH2, GPT2, SLC5A5, VAV2, MOB3A, RASSF9, LGMN, PCSK9, ARL14, LOXL4, HMGA1, GALE, FAM135A, DGKA, PAPSS2, ZC3HAV1, FGFR2, RAI14, PGAM1, LRRN1, PHEX, SMARCC1, PTK2B, NIBAN1, UNC13D, ATP9A, GPRIN2, POLR1A, COL17A1, KRT36, STRN3, SERPINB5, FANCA, PLAUR, PFKL, MCIDAS, HIVEP2, HACL2, CMPK2, CHMP5, IER5, TPM4, SLC2A12, AGPAT2, UBA6, ADAMTSL3, PTPRK, ADTRP, CFI, TMEM45A, TNFAIP3, MEX3A, PARP14, PDIA4, ZFYVE26, SLC15A3, ITGB8, PML, LRRC40, HKDC1, RPS6KC1, HLA-E, ATOH8, NCCRP1, CPA4, VARS1, DARS1, ZBP1, PLSCR1, TOMM7, MMP13, SEMA4C, ITGB6, FLII, CORO1A, RND1, SCIN, NFKBIE, TRIM26, ANKRD65, PLS3, EPB41L4B, SH3KBP1, EPHB2, PLXNA1, WNT4, SLC38A7, DOCK5, CCDC71L, UAP1, TMEM67, CTSO, SLC2A3, PDCD4, AMOTL2, PCDH10, ANGPTL4, CREB3L2, AKR1C2, ISG20, NEURL3, PRSS8, PAQR7, CYP24A1, PWP2, EDARADD, TRIM56, DDR2, CFLAR, TMEM119, PCGF5, SLC1A3, PLOD2, STS, PLAT, SCD, ALDH18A1, SACK1H, PABIR3, FBN2, C8orf34, SRGN, DNAH11, CYP2B6, PSTPIP2, BPIFB1, ALDH3B1, WNK2, IMMP1L, ZNFX1, GLUL, PPP1R3B, KRTAP2-3, SOD2, DRAP1, CAPN13, PADI3, TNFAIP6, RIGI, DYNC1I2, LIMA1, SLC40A1, IL7R, MX1, ARFGEF3, EPHX4, TRIM36, GPR39, BCAR3, AZGP1, NRP2, TLR2, ST6GALNAC2, COL15A1, ADAM17, FANCD2, LARS1, SLC7A2, KRT75, SOX9, TSKU, UBE2Q2, PLAC8, CDKL5, LAMA1, TNFSF15, HAPLN3, PYGL, FBLIM1, KLHDC8B, ANKRD33B, SPINK5, SMCHD1, CD2AP, MEF2C, EVA1C, FMR1, KDM7A, TMBIM1, DBNDD1, LDLR, ANK3, CDK18, ECT2, NDNF, MYADM, PTPRF, GCNT3, CD164, AP5B1, AEBP1, IP6K3, PLEKHG1, GEM, KRABD3, S100A16, ST6GAL1, TGM2, STAT5A, RAPGEF5, TNS1, JUNB, LGALS7, CTDSP1, SLC2A6, LMO2, EDN1, SHANK2, FAM171A1, LRRK2, DNAH5, TPM3, ITGA5, PKP3, DCP1A, SCARA3, RBMS2, RIPK1, AXL, DDX60L, CLEC2B, C4orf33, NNT, TMEM40, CYP1B1, MPP7, SYBU, HES4, ABLIM1, NDRG1, GNA15, AFAP1, FLI1, EDNRA, TMC5, FRS2, BRIP1, NTN4, OAS1, FNDC3B, GUK1, CXCL8, PHLDB1, FSTL1, STING1, SLITRK6, XPNPEP1, CDK2AP1, HDX, NT5C2, CCDC8, HK2, LAMA4, NRP1, SLC38A9, IDH2, TANC2, ABCA3, BLZF1, RAB25, F3, AEBP2, PLAU, VLDLR, CNEP1R1, MYC, CCNL1, ATP12A, H2BC11, SH3PXD2A, ACOT9, STARD4, DNAJA1, WNT7A, DYRK1B, OTULINL, TNFSF10, VCAN, ST3GAL5, ELOVL6, LIFR, METRNL, ANKRD10, TRIM31, MXRA5, MUC20, AHCYL1, CAMK1D, STAT6, LFNG, HS6ST2, TMEM156, FAM3D, NBN, SBNO2, MAGED1, EGFR, PPM1K, ITGA6, SCARB2, IFI6, TMEM106A, SPTBN1, GM2A, KYNU, NYAP2, RAB27B, INAVA, IVNS1ABP, ALDH1B1, FRMD3, ACSF2, CARMIL1, GIMAP2, AMOTL1, ICAM2, CD83, PHLDA2, EXOC4, TSPAN33, CD109, IFNL1, SLFN5, ARHGAP20, BATF2, SLC6A14, IL33, TTLL11, CEACAM1, XDH, H6PD, AGPAT5, FUT2, NLRC5, WARS1, CENPF, TRANK1, ADAM28, VAV1, RAP2B, LAP3, NBAS, TENM4, RET, APBB2, PARP8, HMGB3, MEAK7, TIPARP, HDAC9, CTSC, DHRS9, LPCAT4, TFCP2L1, CDKN2D, SMC2, CCL7, HERC5, LRIG3, SPP1, HSPB1, SLC16A4, PDGFRB, SERPINH1, GSDMC, SLC39A8, ADAMTS9, AMIGO2, GPR157, CPD, PPP4R1, SCEL, COL6A3, TMT1A, GBP3, TPM1, PHLDA3, CUX2, URB1, RAB8B, ZNF648, TMPRSS4, COA7, LIMCH1, SYTL1, ARAP2, LY6E, DNAAF9, SYNPO, ENTPD6, SAMD12, NRIP1, CNDP2, LURAP1L, TRIM25, GBE1, NABP1, MAP2K3, CKMT1B, MUC15, ATP11C, ARC, MAK, ABCC4, ALOX15B, FGD6, ABCA8, PPA1, IRAG2, CD82, PROS1, NT5C3A, NDFIP2, LPCAT1, CLCA4, TMEM168, CARD11
Column: 41598_2018_33605_MOESM4_ESM.xlsx-Fig1H_NDHDUp_HDHADown_NDHADown-elements
Caption: IFIH1, IFNB1 and Antigen processing and presentation (hsa04612; TAP2, TAP1, HLA-DOB) (Tables S3 and **S4**)  Table S4

Genes (754): IGF2BP3, PTGER4, PCGF5, PI4K2B, STAT5A, CD34, DUSP5, THEMIS2, TLK2, OPTN, IFIH1, HDX, OAS2, KRT75, SLC40A1, TTC39B, LURAP1L, DUSP1, OTUD4, ADAMTS9, RASGRP3, GBP5, GUK1, SNX6, NUDCD1, SCIN, RAB27B, EDN1, ELF5, NMI, MUC15, LRATD2, IMPA1, EIF2AK2, IER2, TCF4, TRIM69, EDNRA, SST, TICAM1, KIAA1217, HERC6, NFKBIE, LAP3, PGC, MALT1, PIK3AP1, ID2, CRYM, SEMA7A, WARS1, JUNB, UBA6, RCSD1, BAK1, SLC15A3, LTF, CLIC6, ZNFX1, CD40, NUAK2, SP6, MYC, HADH, FBXO6, SDC4, IP6K3, ETV7, JADE2, UBA7, IVL, LRRK2, ATP12A, ALDH1A1, KIAA0040, FGFR2, CASP4, LDB1, SMCHD1, TRANK1, RBMS2, VCAM1, YPEL2, CCNL1, BCAR3, NR4A2, ZNF107, TENM4, C21orf91, RGS20, ADAR, PANX1, MTCL2, PRSS1, DDX60, SH3KBP1, B3GNT3, AKR1C2, RNF19B, GTPBP2, FMO3, MMP13, TRIM25, PARP10, ZMYND15, RGS2, INPP5D, PTHLH, KCNE3, TMEM92, RNF213, DUSP6, FOS, SERPINB9, MEGF9, NDNF, CXCL14, FYTTD1, BATF2, MEX3A, C4orf33, RTP4, MAGI3, MUC13, NNT, CAB39, TMTC1, GLRX, DEPTOR, GPT2, FITM2, HIP1, FAM135A, CAT, TENM2, PPP2R2A, ANOS1, SIDT1, ANKRD33B, PTK2B, TRIM14, GALNT12, TDRD7, AMOTL2, H2BC11, SORBS2, CARD11, COL9A3, TRIM36, RET, CMPK2, PLSCR1, TNFRSF10C, HSF2BP, HES4, CLEC7A, IL6, KCNS3, TAP1, RHBDF2, DDX60L, GCG, CHMP5, LYPD5, CGNL1, RHCG, ZMAT3, HLA-E, PPA1, HAL, HERC5, CMTR1, ZNF488, SORL1, TRAF1, KLF6, SPTLC2, SCNN1B, SYNPO2, TTLL11, SETX, RAB40B, FRMD4B, LFNG, NT5E, PLAUR, TRIM26, CD36, EREG, SLC16A1, PARP8, ELOVL7, CCND1, TSKU, CTSE, H2BC12, ATF3, RBBP6, TRIB1, WDFY1, HID1, KCNQ1, PLCH2, CCNA1, SERPINB1, ACSS1, PPM1K, FMR1, PATL1, PPM1H, C6orf62, NKX3-1, IRAK2, MPP2, HKDC1, PCDH17, HNF4G, DIXDC1, PHLDA2, GCA, CTSO, MDGA1, DCP1A, PALMD, UCP2, GSDMB, SLC8A1, RSAD2, ENGASE, MAP3K8, METRNL, IFI35, TENT5A, PPP1R15A, ELOVL6, FANCA, MT3, MATN4, SLC16A14, NRP2, P2RY2, PRC1, AKAP7, HMGA1, HS6ST1, SPP1, CUX2, GAMT, AXL, CCNB1, PKIB, KLF15, ITGA2, MCCC1, MSX1, ATOH8, DDO, CALML3, TSPAN33, SOX9, RGMA, CDCP1, CERS4, CXCL16, LZTS3, ADAM8, BBC3, USP15, SLFN5, CD83, GLIPR2, PMAIP1, EIF4E3, KAT2B, GSDMD, TXNIP, PDE4B, IDO1, ADGRF3, GEM, DNAJA1, NUPR1, NFASC, THBD, LIPG, DTX4, GPR85, RDH10, FGD2, TP73, MRPL17, ASAP1, PLAAT2, CH25H, SLC25A30, VCAN, RABGAP1L, SAMD1, FER1L6, HESX1, SRPX2, ARRDC3, G0S2, BTG2, MLPH, ST6GAL1, BLZF1, SLC1A3, B3GALNT1, ATP10A, OLFML2A, BCL2L14, TPM1, ARC, CCL7, CNTNAP2, TRAFD1, PCSK9, RND1, MCF2L, STING1, FILIP1L, TGFB2, PRPH, DCLK1, CD82, NT5C2, FERMT1, SYT7, ACSF2, SLC25A25, TMEM229B, CSAG1, CYLD, EPSTI1, PDCD1LG2, TRIM5, RNF149, SCEL, PTPRR, CD47, CFTR, POMP, BMPR2, MAP2K3, PXMP4, KLF4, PPARGC1A, TFCP2L1, ZBTB43, COL8A1, CBFA2T3, RIGI, SLC18B1, PSCA, SPATS2L, OVOL1, COL21A1, ZC3HAV1, CCDC8, SLFN12, RAB8B, LSR, CXCL5, WFS1, VIPR1, ALDH3A1, TLR2, MXRA5, CCND3, MYCBP2, CCDC71L, MAFB, C17orf67, ANKRD10, LST1, MX2, ADAM28, ZFP36L2, STYK1, GRB7, SLC43A2, CYP1B1, KBTBD8, ACKR3, RCAN1, NR4A3, REEP4, MCUB, SELENBP1, N4BP1, PRMT2IP, PARP14, PIGR, RBM11, CNP, KLF10, PNP, NUB1, ELF1, PARP15, ARHGAP27, IFI6, SALL2, IL15RA, SYBU, BMP2, IL2RG, FGFBP1, PARM1, PLAAT4, CAPG, TMT1A, MAFK, CLEC2B, GSTA4, RP2, CYP2B6, RND3, PARP3, ABCC5, SLC2A5, LGMN, IMMP1L, TOR1B, CAPN13, STMN1, PHACTR4, KRT6B, ARHGAP26, CDKL5, PODXL, HK2, NBN, IRF7, ISG20, CLDN4, FRAT2, ISG15, WASHC4, MKI67, CSRNP1, SAP130, EPHX4, VEGFC, SAMD4A, IL1A, BCAS1, ZNF648, GADD45B, NR4A1, BTC, CIT, IER5, OAF, CAMK2D, FOXN2, TENT5B, ARID5A, SERPING1, MST1R, ZC3H12C, DYNLT1, SEMA3A, FZD2, ICAM2, SMO, NOTCH1, ARAP2, CFLAR, SPRED3, ERRFI1, RAPGEF5, EPHA2, ALDH7A1, EGR2, FAM171A1, MFSD12, TRIM38, GJA1, ST8SIA4, IL23A, SPRY4, FXYD5, LMO2, CDCA7, PHF11, ZFYVE26, RIPK2, IL15, S100A8, FAM3D, RHEBL1, BST2, CTNNBL1, IL22RA1, ZBTB7C, MYCL, CD274, CPAMD8, S1PR5, LIFR, SCLT1, DRAP1, SYTL1, BRIP1, ANKIB1, TMCC2, KDM7A, MEF2C, AGBL2, CDKN2D, UAP1, RALB, GCNT4, PTPRS, SLC6A6, GMPR, CENPF, GBP6, TGM2, DNAJB5, LAMA1, PRR5L, RRM1, MAN1A1, TBX3, ALDH1B1, CNTN1, ELMO2, SLC5A5, SP110, SCARB2, OAS3, NCOA7, CTSS, EEPD1, IL7, ANKFY1, STAT1, S100A9, KDR, DST, TMCC3, CDON, AGPAT5, RIMS2, OBSL1, PABIR3, TLE4, ALPL, PELI2, IFNB1, GPR180, FZD1, APBB2, RGS16, STAT2, HPGD, IRF1, PML, ITPRIP, ADRA2A, EMP1, ST14, TOP2A, KLHL13, HELZ2, ZBED3, BPIFB1, HOMER1, ADPRS, CLTRN, EPS8L1, CD38, SELENOP, MAGED1, PHLDB1, GPRIN1, LRCH2, CLDN23, SFTPA2, ADH7, SOX2, BHLHE40, CNEP1R1, DAPP1, NTN1, RPS6KC1, HIVEP2, STARD4, PSTPIP2, CEACAM1, PDCD4, STARD5, HBEGF, SLC2A12, COXFA4L3, GIMAP2, ZCCHC2, FNDC3A, UPP1, GPRC5C, PARP9, RNF122, DYRK1B, ADAMTSL3, CBX4, HGD, SRGN, IFNLR1, SCNN1G, SOCS3, MYL12A, ETS2, DDX52, CX3CL1, AKAP6, MXD4, LATS2, TMEM106A, PCDH10, SLC15A2, PNPT1, SMTNL1, PLSCR2, SLC16A4, PRR15, CDIP1, SAMHD1, IFI16, ADAMTS15, ENDOD1, KRT36, MAK, ARHGAP20, SLITRK2, EYA2, CD164, TRIM21, CXCL11, LDLR, MAP2, NOD1, XRN1, ARL5B, SHFL, HYAL1, CMTM4, ACSL5, IRF2, SLC25A28, TRIM31, MAN1C1, SLC1A4, TNFAIP3, TNFAIP8, ADGRA3, GCH1, VTCN1, LRIG1, GALNT3, ARL14, ABCA3, ANKRD65, PARP4, CCL5, KLHL24, JAK2, CD248, GNB4, INSR, SLC16A7, GPBP1, LOXL4, BMF, SCARA3, CYP2J2, AP5B1, CCL2, VANGL2, ARHGEF19, FAXDC2, TNFAIP6, NT5C3A, TENT4B, CACNA1A, HDAC9, NATD1, MCIDAS, FRS2, UNC93B1, PTPRH, TNFSF15, IL1RN, CXCL8, EGR1, THEM6, MX1, HAPLN3, NLRC5, OAS1, KITLG, TRIM56, TMEM171, IFNGR2, CXXC5, CASP10, GLIS3, TOP1, GPD1L, SFTPA1, AZGP1, CASP8, ZNF618, BMP3, APPL2, PDZD2, RYBP, DNAH5, IGFL1, NRP1, KRT39, XDH, PARP12, CPEB2, VAMP5, VSIG10L, ENTPD6, MYLK, PPP1R12B, BLID, CCL22, MYD88, BAMBI, FMO2, PLXNA2, TOMM7, HMGB3, DTX3L, RASSF2, RIPK1, GBP3, ETS1, TMEM219, FRMD3, MPP7, PTN, CAPRIN2, LY6E, ZSCAN2, SLC22A3, TMEM67, VWA2
Column: 41598_2018_33605_MOESM1_ESM.xlsx-ND_vs_HD-GeneID
Caption: value < 0.05, ≥2-fold change following H5N1 infection (ND vs. HD) (Fig. 1A; Table **S1**)  Table S1

Genes (1106): RBBP8, LCN2, LRIG3, DUSP7, NRARP, PRSS12, CAVIN2, ALCAM, SYTL1, TFCP2L1, NGFR, ANK3, SRC, FBXO32, STON2, MAP3K8, TRPC6, DBR1, LPCAT1, ABCA8, PDLIM1, TNFSF11, PROM2, REL, SULT2B1, TENM2, CUX2, VAV2, DIAPH3, ACKR3, ATP2A2, TOP2B, ECT2, CPEB2, PARP12, KHDRBS3, PALMD, FAM3D, CRIM1, OAZ1, CYP4B1, SLC4A11, KYNU, ITGA9, PFKM, LHX5, EYA2, FBXO6, FTSJ1, PHF11, PNP, MAPRE2, NYNRIN, MKI67, ARFGEF3, ZCCHC2, C1orf116, SLC38A7, SOX4, SH3PXD2A, DUSP5, KRT5, FLRT3, PCDH19, NR4A2, PHACTR3, CARD6, HPCAL1, SNAI2, OTULINL, RPH3AL, HSPA1A, PLAU, ADSS2, EDARADD, TRIM29, CXCR4, RIGI, SLC4A4, EREG, DSC3, POMGNT2, SCML1, IKBIP, SLIT2, ETV7, DDX60, MS4A15, TNFAIP3, SYT7, MLPH, GPRIN2, FGFBP1, ACTN1, CLU, TRIM14, SLC25A30, TMEM119, LRBA, ERBB2, MITF, IKZF2, RRM2, ELF5, NTN1, PHLDA3, SMO, IRX5, ATP1B1, SLC7A2, IFI35, BAMBI, TPM2, MYOF, PCGF5, SYBU, RAI14, XPR1, GADD45B, MOB3A, H2BC11, ATP9A, KLHDC8B, ODC1, CAPN2, HLA-E, CDH6, MAP3K5, KIAA0513, RPLP1, ST6GAL1, SCNN1G, ARMCX1, CACTIN, TMEM131, PTPRK, KIAA0040, MPP1, PTHLH, RHOV, CD83, PDZK1IP1, TRIP11, CHRNA7, ALDH3B1, HERC5, ARHGEF17, CDH1, ASTL, MRPL15, SIGIRR, SORT1, RHEBL1, TMEM38B, NCR3LG1, MPP2, OSBPL5, LRRN1, HADH, ADH7, NMI, TBX3, SORBS3, ANKRD65, RBPMS, ARHGAP17, TP63, IL24, PSAT1, PLAUR, KLHL15, PLXNA1, ZFP36L1, TRIM69, SMARCC1, ARID1B, FGFR3, PTGS2, RBM11, MTMR1, PPARGC1A, HMGA1, CFP, HSPB1, RASGRP3, MEAK7, MPIG6B, GGT6, SEMA4B, WHRN, GRB7, CHCHD7, DBNDD1, PLSCR1, BMP4, RBMS3, BRD2, KDR, AEBP2, TPM1, IFNB1, KCNE3, DNAH11, NDST1, TNFAIP2, LIMCH1, HSPA12A, PLXNB1, RASD1, UTRN, PCF11, LURAP1L, ANXA8L1, TRIB3, CDH26, MYLIP, IL22RA1, HSD17B2, PPM1K, MAP1LC3B, DGKA, PXMP4, DCLK1, FER1L6, CTR9, IER2, IRF1, SHFL, MAFK, MAOA, SCNN1B, TMEM45A, C8orf34, GLUL, ITGB4, DSC2, CROT, GCG, PTPRU, ZNF569, LPXN, TULP2, CNN2, FMO2, FLNB, TMEM168, PLSCR2, ITGAV, PSCA, IRS2, COL8A1, AEBP1, DARS1, TNFRSF10C, PLIN2, STRA6, SERPINB9, THEMIS2, YLPM1, NT5C3A, H4C5, CENPF, SELENBP1, CXCL1, SLC4A7, LFNG, MUC20, CYP2J2, UGGT1, PARP9, NPTX2, EXOC4, TFPI, SPRY4, DCXR, HELZ2, PFKP, RNF150, ALDH3A1, DUSP14, SELENOP, SORL1, TGFBR1, AZGP1, CYLD, GLIS3, MAGI3, VCAN, COL12A1, TBC1D2, CA12, ANXA11, COL5A1, IL1A, FGFR1OP2, CD14, LAMA4, GSDMC, NAT10, PCCA, AKAP12, MIDN, PTTG1, SLC6A14, TGM2, TCIM, S1PR5, SOX2, NXT2, ZNF629, AURKB, ZNF71, CYP2B6, PLEKHG4, RRM1, BST2, TRIB1, IVD, TRPV4, IP6K3, TRIM47, DTX3L, EFR3B, MEF2C, NR4A1, EIF2AK2, CERS4, RYBP, TAF3, SEMA4C, GALE, SORBS2, PADI3, PLAT, MACC1, PGM2, CELF2, GLIPR2, TMPRSS4, AXL, KRT6A, ARL14, SPON2, CBLC, IRS1, CDKN2D, PITX2, CLIC5, MMRN2, IL33, KLK10, PGK1, SMTNL1, ALS2CL, STING1, AHCYL1, EPSTI1, RBM38, EVA1C, ABCA3, OVOL1, GPR180, ARHGDIB, NUP205, FNBP1, CYP24A1, MYO1F, RGS2, P2RY6, PLD2, ZMYND8, EFNA1, PML, SLC25A28, ZNF185, CDK1, MAFB, HACL2, PRDM1, EMP2, POLR2K, SUCLG2, ATP1A1, PLEKHG3, CA5B, MON2, VWA2, KCNK6, MCIDAS, VIM, EPB41L4A, C5, FERMT3, SYNPO, COPS9, PPP1R15A, GYS1, KLF4, FNDC3B, RPLP2, TACC2, POLR1A, TENT5C, LMO3, ALDH1L2, COP1, SLC15A2, ZNF292, PCDH10, IMPA1, SULT1E1, LTBP2, MTR, SOCS3, CGNL1, BBLN, IL1R1, ZXDB, FAM171A1, ARHGAP24, ZHX2, PPP1R3B, S100A9, FILIP1L, ADAMTS15, IGSF9, GREM1, RGS3, CLIC6, NIBAN1, SLC5A5, ZBTB43, HPGD, TLE4, SCD5, HDGF, XYLT1, DNAAF9, VARS1, CSRNP2, CCN2, MYBL1, TOR1B, KIRREL1, AOX1, AMN1, LMNB1, ADM, RET, FKBP5, CLK1, NBAS, ABCC1, OAS3, TRIM21, CIAO2B, SELENOK, TXK, EBPL, ZNHIT6, KLHDC7A, STOM, IL15RA, NLRC5, FAT2, HMGB3, PXDN, ATP2C2, MPP7, SEMA3C, KRABD3, TPCN2, GPRIN1, HIVEP2, TAF7, LRATD2, SEMA4A, FAM13A, MXRA5, LRIG1, SDK2, GATA2, ACAD9, CDH11, PRR5L, HNRNPH3, CHL1, TMEM67, AGPAT2, MTA3, KLHL28, ADARB1, GUK1, SLC22A3, DEPP1, TTK, ACSF2, GPD1, CALD1, SPDEF, ZNF823, ABCA12, MEX3B, PRSS22, CAPN1, RTL5, DERA, MYH14, GPC6, STK39, CARMIL1, DTX4, TNS3, MINDY1, PADI1, MDGA1, SHISA2, HERC6, ABLIM1, MSN, TMC5, CCDC8, DLG3, SH3BP2, CCND3, SP110, WNK2, HYAL1, PYGL, ALDH18A1, CKMT1B, ARL4D, BATF2, SNX10, SCD, RXYLT1, CMPK2, BBC3, TRANK1, LONRF3, SLC38A9, MYADM, PRRX1, PWP2, IGSF3, ATP2B4, CD38, CP, AK4, BZW2, MAPK13, COL1A2, PTCHD4, PTGER4, DNAH5, ATP1B2, H1-2, FHL2, COA7, SH3RF2, ANKRD10, SACK1A, ZSCAN31, TSPAN14, DNASE1, FBN1, PIGH, COBLL1, ZBTB18, URB1, H4C8, IL1B, PDGFRB, IRAK3, RIN3, LENG8, KCTD13, ADH5, FBLIM1, CTPS2, RBCK1, PIGR, ARSI, TANC2, PAQR7, PLOD2, IDO1, REPS1, NAV2, SLCO4A1, SAG, CTDSP1, MACROH2A1, RBM3, MUC21, TKT, BCAT1, SLC39A8, TENT4B, FNBP1L, ZNF710, AHNAK2, CNEP1R1, SLC15A4, VANGL2, TLCD3A, MYLK, GJA1, STAT1, PCDH7, IVL, GNG2, XKRX, ALDH7A1, ANOS1, OSBPL6, ISG20, MAK, CREB3L2, ZNF596, MAST1, CMTR1, GDPD5, LASP1NB, INPP5D, MX2, IQGAP1, RND1, MBP, AKR1C2, TOX3, SFN, SLCO5A1, SERPINB13, RSAD2, ARNT2, TRIM26, PLS3, GPBP1, AMOTL1, EFNB2, CCDC9B, TIMP1, CPA4, PRPH, GLRB, EGR2, MSH2, RTP4, ISG15, SLC30A1, KRT23, TOMM7, DIXDC1, MAP1LC3B2, MAP2K3, ALDH1B1, NMD3, CREM, NID1, SOX9, WNT4, SLC40A1, RNF213, EHF, HEY2, FYB1, ST6GALNAC2, STAT2, LY6E, GALC, STEAP3, ZBTB7C, CYP2S1, CCN4, DUSP6, NBEAL1, UCP2, MSX1, IER5L, RAPGEFL1, TPX2, NOTCH3, PAPSS2, PCLO, MAB21L4, TBL1XR1, NCOA7, RBBP9, CATSPERG, ASPM, ZNF827, EGFR, FGFR2, CTSC, FANCD2, H2AC11, SAMHD1, GEM, HEXIM1, FAM20A, DSG2, EGR1, COL9A3, BPIFB1, AGBL2, UBL5, IRAG2, CCNA1, PLEKHG1, GAD1, CLEC7A, TMEM63B, CFI, B3GNT3, ABTB2, MYH3, IRF7, FOS, DOCK7, AHSA1, ALDH1A3, IPO8, RHCG, WNT7A, PLPP2, ADAR, FZD7, PROS1, TRIM2, LAMC1, RASEF, KIFC2, ALDH1A1, AGPAT5, UPP1, ALOX15B, ARHGAP22, SLC25A45, WNT5A, CX3CL1, COL5A2, CSRNP1, OAS1, PDCD4, EEA1, LCP1, BMPR1B, MATN4, DHRS9, SDC1, MYCBPAP, ABCC4, RBBP6, PFKL, ANXA3, DST, SDC3, ZMYND15, WARS1, HBEGF, DDR2, MAGED1, MCCC1, CFTR, ADGRF5, SNX33, SLC1A3, SGPP2, CCNB1, KLF16, ATP10D, CD109, CAPN5, CAMK1D, TNS4, PAPPA, GBE1, MYO1B, PDRG1, TEX14, ARL5B, MX1, DNAJA1, SORBS1, ACSS1, PMAIP1, VTCN1, IQGAP3, ACTBL2, BTG2, INPP4B, ADGRF1, GFPT2, CDKN1C, LMO2, GPD1L, RNF122, MCC, SMARCA1, AHNAK, PTK7, ELOVL5, SLC25A25, VGLL1, SERTAD3, PHLDB1, TMTC4, TGFB1I1, CPD, RIN2, ACOX2, DSP, SDC2, KLF10, LY6D, DDX60L, SLC16A7, NKX1-2, GALNT5, GM2A, KBTBD8, SST, DDR1, CCNG2, INTS6L, EPHA2, INA, FAM111A, PCDH1, SACK1H, NEBL, SRGAP1, ATP12A, FERMT1, CADM2, ANTXR1, ADAM10, MLF1, STX11, CFAP20, GUCY1A1, CD248, VWA8, NR4A3, HNRNPU, ITGA7, IL4R, DUSP15, OLFML2A, PRKCD, ANXA4, KIF22, FASN, LDHA, CCL20, NETO2, CNNM4, TGFB2, BCL7B, VIPR1, PCDH17, NPPC, ST6GALNAC1, LRRC40, TOMM40L, TENT2, IL10RA, VSNL1, ZC3HAV1, PROX1, LAMB2, NCCRP1, SMARCAD1, SPTBN1, ZNF648, KRT36, NDNF, VSTM2L, RGS16, SLC19A1, COL6A3, BTC, SLC2A1, TPPP, MCRIP1, RPS12, GPR157, IQCN, TNFRSF10D, VAV3, BOK, CYP1A1, MTHFD1L, HS6ST2, GPR87, SMC2, SYP, ADSS1, COL15A1, GNA15, PSTPIP2, FAM222A, DAPP1, TCN1, PARM1, EHMT2, CCBE1, VSIG10L, OSR2, SLC37A2, DHCR24, AKR1A1, IVNS1ABP, FOSL2, ADORA2B, CGN, DAPK1, FMO3, AFAP1, CDK2AP1, PGM1, CLDN1, TDRD7, THBS2, TRIM32, CIT, TANC1, SYTL2, CARMIL2, NDRG2, IER5, PTPRF, AMIGO2, SERPINH1, ARRB1, PODXL, CAPN13, SHANK2, LARS1, NOP56, NTM, KCNN4, CDC42EP5, NR3C2, NKX3-1, SPATA1, CDC20B, GCNT3, ELOVL4, NNT, LAP3, CSGALNACT2, SPINK5, ID2, SZRD1, ASNS, LOXL4, CBFA2T3, DCP1A, PPP4R1, CASP8, IFIH1, FBN2, MEX3A, NDRG1, FAM43A, DUSP2, TAP1, IL7, ACSS2, SLC11A2, AGR3, DSG3, NMT2, FCHO1, EPB41L4B, ZNFX1, PRSS8, SULF1, CLCA2, ATOH8, HKDC1, SLC9A8, MYD88, METRNL, ANGPT1, COL27A1, TOP2A, PFKFB3, H2BC12, DRC11, MYB, MMS19, DUOX1, GASK1B, HEY1, ANXA6, MAP2, ZNF503, VAMP1, TEAD2, MUC4, PARP14, VPS35L, CCNL1, VPS13D, KLF11, TMEM52, GZF1, RNF20, PHEX, FUT2, TMT1A, PKIB, HSF2BP, ADGRF3, UBE2Q2, SERPINB6, CXCL6, F3, TNS1, TRIM36, PNPT1, INSR, CCK, GDF9, H6PD, SLITRK6, SREBF1, TSPAN33, CDC42, GJB2, KRT4, B3GNT7, OAS2, SLC43A2, ISL1, PTGFRN, CBX4, LRRK2, ATP10A, CLCA4, ST3GAL5, HHEX, CD274, MARCKS, DHRS3, ITGA4, EPHB2, HSPA6, DYRK1B, ATF3, SAMD12, LTF, ARHGAP27, PHLDA2, SMARCA4, CSF3, GOLGA7, ITGB8, P2RY2, LTBP1, NFATC4, SESTD1, SLC2A6, IFI6, CCNJL, FLII, HSPA1B, PCSK9, FOSB, RIMS2, TP73, TENT5A, MTUS1, STARD13, H2BC13, ARHGEF28, PKP1, ICOSLG, ANLN, EPB41L1, SRSF6, SYNE2, DDIT4, CD36, TRIM25, PLCH2, CCDC71, SMOX, GMPR, JUNB, COL11A2, CXCL5, ANKRD33B, KRT80, CLDN8, IDS, ATP10B, DLL3, F2R, CMC2, GRM2, GYG2, NTN4
Column: 41598_2018_33605_MOESM1_ESM.xlsx-ND_vs_HA-GeneID
Caption: value < 0.05, ≥2-fold change following H5N1 infection (ND vs. HD) (Fig. 1A; Table **S1**)  Table S1

Paper: PMC6195505 (part 2 of 3)
